Paper: PMC6003567
Gene lists read by software from the paper's tables and supplementary files (Rummagene). Names were converted to human gene symbols, whatever the organism studied; row order is not kept.

Column: oncotarget-09-26638.nxml--Gene_Symbol
Caption: The strategy for identification of miR-455-5p and miR-455-3p target genes is shown in Figure **2**  Putative target genes regulated by miR-455-3p in RCC cellsTRIM36FXYD5CENPFNCAPGPARVGSKA3ISG20PAQR4COL5A1PLXDC1PRR7C10orf10PFKPHK2GRIK3HSPG2ARL11CXorf36FAM57AFUT11DDIT4PPP1R9BTRIM9DCLK1CSF1RKCNE4GPR20GPR85ADAMTS2HLA-DPB1BRIP1PIK3R5IKZF1
Genes (33): ADAMTS2, ARL11, BRIP1, CENPF, COL5A1, CSF1R, DCLK1, DDIT4, DEPP1, DIPK2B, FXYD5, GPR20, GPR85, GRIK3, HK2, HLA-DPB1, HSPG2, IKZF1, ISG20, KCNE4, NCAPG, PAQR4, PARVG, PFKP, PIK3R5, PLXDC1, POFUT4, PPP1R9B, PRR7, SKA3, TLCD3A, TRIM36, TRIM9
